Paper: PMC13572517
Gene lists read by software from the paper's tables and supplementary files (Rummagene). Names were converted to human gene symbols, whatever the organism studied; row order is not kept.

Column: v1.xml-Table_2-Compounds_Name; v1.xml-Table_3-Compounds; v1.xml-Table_4-Compounds; v1.xml-Table_5-Compounds; 41598_2026_58687_MOESM1_ESM.docx-2-Compounds; and 2 more
Genes (20): BBS9, C12orf57, C2, C3, C4A, C5, C6, C7, C9, CD82, CKLF, CNOT11, NUCLEOLIN, PLAC8, POLR3E, POLR3F, POLR3G, POLR3H, SUPT20H, TBL1XR1
